Paper: PMC11821895
Gene lists read by software from the paper's tables and supplementary files (Rummagene). Names were converted to human gene symbols, whatever the organism studied; row order is not kept.

Column: 41598_2025_Article_89603.nxml-Table_12-Property; 41598_2025_Article_89603.nxml-Table_21-Property
Genes (5): ALYREF, HP, NR3C2, OCA2, VCL
